Paper: PMC13659827
Source: Rummagene, which extracts columns of genes from supplementary tables. Genes are given as human symbols even where the study used another organism, and not in the table's order.

Column: mmc5.docx-0-Gene_name
Genes (10): TJP1, OCLN, IL6, MUC2, TGFB1, CLDN1, PIEZO1, ITGB1, TNF, IL1B

Column: mmc7.docx-0-Gene_Symbol
Genes (7): NOS2, PTGS1, MMP2, MMP9, PTGS2, PPARG, MMP1
